Gene lists read by software from the paper's tables and supplementary files (Rummagene). Names were converted to human gene symbols, whatever the organism studied; row order is not kept.

Genes (112): ATP6V0B, ATP6V0D2, TMPRSS6, SLC22A17, CYBRD1, BMP6, VDAC3, ATP6V1D, TFR2, DRD2, VDAC2, SLC3A2, ATG7, CNOT6, CUL1, CSDE1, ATP6V1G1, NCOA4, TF, ABCB6, ATP6V1B1, ATP6V0A2, ATP6V0A1, CAND1, MYC, TCIRG1, FTL, NOX5, PRNP, ABCB7, FXN, HEPH, SRI, HMOX1, SLC39A8, LPCAT3, HEPHL1, MCOLN1, HFE, ATP6V1F, ACO1, ATP6V1G3, SLC11A2, HMOX2, HIF1A, SMAD4, TTC7A, FTMT, ATG5, ATP6V1H, LCN2, ATP6AP1, STEAP2, ATP6V0E2, ATP6V1E1, GLRX3, ATP6V1B2, DRD3, FTHL17, SLC7A11, ATP6V0E1, SLC39A14, ATP6V1E2, IFNG, SLC46A1, HPX, TP53, PELO, ATP6V1C1, ALOX15, FBXL5, IREB2, ATP6V0C, PCBP2, VMA22, HJV, SLC11A1, CP, ALAS2, NUBP1, SLC6A9, ABCG2, ISCU, GDF2, FLVCR1, HAMP, SKP1, ATP6V0D1, NDFIP1, FTH1, STEAP3, ATP6V0A4, ATP13A2, BOLA2, GCLC, VMA12, SCARA5, ATP6V1C2, DRD4, GSS, SOD1, CYBB, GCLM, TFRC, ERFE, ATP6V1G2, ATP6V1A, PCBP1, GPX4, NEDD8, SLC40A1, LTF
Column: jcav13p1611s2.xlsx-117_ferroptosis-related_genes-117_ferroptosis-related_genes
Caption: Supplementary table 2  Click here for additional data file

Paper: PMC8965120
